Paper: PMC11995321
Gene lists read by software from the paper's tables and supplementary files (Rummagene). Names were converted to human gene symbols, whatever the organism studied; row order is not kept.

Column: 102690.nxml-Table_1-Gene
Genes (7): APC BRAF CDK12 ERBB2 KRAS NRAS TP53
